Gene lists read by software from the paper's tables and supplementary files (Rummagene). Names were converted to human gene symbols, whatever the organism studied; row order is not kept.

Genes (7): IL3 IL5 VCAM1 CILK1 CXCR4 MIF IL1B
Column: JDR2016-6924593.nxml--Unnamed_0
Caption: 2, whereas CD106, IL-1β, CXCR4, IL-3, IL-5, and MIF were highly expressed in ISCs-SN (**Table 3**)  Cytokines were highly expressed in ISCs-SN than in PSCs-SN. MFI of ISCs-SN ≥ 1.5-fold of PSCs-SN was considered as highly expressed(MFI)Negative controlCD106IL-1βCXCR4ICAM-1/CD54ICKIL-3IL-5MIF

Paper: PMC4678093
